Paper: PMC5310278 (part 1 of 3)
Source: Rummagene, which extracts columns of genes from supplementary tables. Genes are given as human symbols even where the study used another organism, and not in the table's order.

Column: 12864_2016_3260_MOESM5_ESM.xls-Table_S4_csv-Table_S5_Differentially_expressed_genes_from_GSE9633
Genes (771): LAMC2, FGFR2, LHFPL6, NPC1, CTSH, LAPTM4B, S100A2, F11R, SERPINB1, SAV1, IGF2BP3, CPA4, SFRP1, HS3ST1, GAS6, MYD88, MED6, GM2A, CLDN1, AGPS, FSCN1, IFI6, ENTPD3, PLS3, CELSR1, CPVL, COL17A1, PLLP, LYPD3, LYST, CLIC3, DKK1, ALDH2, MDFIC, C21orf91, HOXB7, SQOR, IER5, CD59, DDB2, HACD1, ITGA2, ASS1, BNC1, SERPINB4, BCAR3, DLC1, OLFML2A, UPP1, CHMP1B, TRIM29, GSTP1, TNFRSF12A, NT5E, S100A8, SORL1, LMCD1, CHST11, SLC25A24, GNB5, SCRN1, CASP4, FOSL1, CD24, PTPRR, CRYBG2, MST1R, GOLGA8B, TAGLN2, LGALS1, SUSD6, ZGPAT, IFIT3, ITGA6, LIPA, RIOK3, ISL1, DUSP4, PDZD2, SEC14L1, TRIP6, NNMT, MYBL1, ANXA2, IER3, TIMP2, BACE2, TRIM5, NCF2, GATA3, MUC16, TNFAIP8, SPTLC2, SLC16A3, ETS2, SECTM1, F3, ITGB4, EGFR, IFIT1, MCC, SEMA3F, ABCA1, BST2, DUSP22, SLCO3A1, SLC12A6, SH2D3A, BNIP2, HSPA4L, SLC31A2, SNAPC1, DSC2, LGALS3BP, TCEAL9, GABARAPL1, FBXL18, PLAT, FBN2, DST, KLK5, GBP1, CDC14B, NFE2L3, RFTN1, MGLL, PPARD, SOCS6, ADGRG2, SMAD3, HTRA1, DDX43, SPRR1B, CAVIN1, KRT17, NXN, GJB3, CAPN1, TNFRSF1A, IFI16, MR1, CD40, SH3BP4, BICD2, RND3, TPD52L2, IL15, SLPI, TCF7L1, ATP2B4, SERPINE2, PTHLH, SDC4, CNN2, SERPINB7, KRT6B, GNA15, EHD4, ANPEP, AHR, CRIP1, PDLIM4, DSP, CD58, QKI, SLC6A14, RIPK4, IFITM2, INAVA, MAN2A1, PERP, PPIC, DUSP10, RAB22A, NAGK, CSTA, KRT15, IFI44L, GLIPR1, GFOD1, HOMER3, SPART, EFNA5, EREG, CASP6, ZFP36L1, TENT5A, OAS3, GBP2, BAG3, PITPNC1, OLR1, DHRS1, FST, MICB, RIN2, RSAD2, PORCN, FGFBP1, OSMR, CTSZ, TLE1, ATP6V1D, BMP2, GPRC5A, CXCL3, STK17A, MX1, MINK1, SPRR1A, TRIM22, KLK10, ELF4, SOCS2, FOSL2, DOCK5, OASL, PFKFB3, CRIP2, P4HA2, CYBA, TRAM1, PDLIM2, AGA, LAMP3, NR3C1, CTSC, PDXK, RALB, TNFAIP3, IL18, IL1RN, DLG1, GOLGA8A, EXOC2, DECR1, ALDH1A3, KRT23, AVPI1, IGSF3, KRT8, MET, CYP26B1, KRT16, ANXA3, CASP1, DLGAP4, IL32, POPDC3, PLSCR1, RHOD, GPD2, YPEL5, CARHSP1, CCN2, TCIRG1, PIK3CD, RASA1, FHL1, ARL4C, SERPINB13, TNFRSF10B, PSMB9, SCNN1A, HEG1, PHLDA1, MT1X, COL4A6, LDAH, MVP, ADK, TNFAIP2, LRP10, TIMP3, L1CAM, TM4SF1, IL6, KCNN4, FN1, MFAP5, DKK3, GRN, MAP1LC3B, BNIP3L, HSPA2, TPST2, NFE2L2, KLK7, NMI, KLF7, GABRE, SRCAP, RUNX1, AKR1B1, RTP4, BTG1, CDA, UGP2, TACC2, CEBPB, KLF6, EPS8L2, KRT14, WDR1, PTGES, PDGFC, GADD45B, KLHL24, HOXA1, TP53I3, PPARG, ANXA1, IGFBP3, IQGAP1, OAS2, EPAS1, CA2, TAP1, SLC3A2, SERPINB5, TMCC1, ADAM8, CLCA4, KLF4, PTPN12, TAP2, MAP3K14, SEPTIN8, H2AC6, MAP3K8, ITGA3, MYO1E, EFHD2, ACTN1, INPP4B, STAT1, BMP1, ZBED2, ZNF365, ATP10D, SNAI2, MYL9, HSPB1, IDS, MARCHF6, MXRA7, SCEL, MYO10, CAP1, AMIGO2, HOXC13, IL1A, F8, ELF3, S100A9, VAMP8, ARL14, CAPN2, VCL, SAMHD1, ARMCX1, MYO1B, PTPRM, SP100, TFPI, PYGL, FNDC3B, RRBP1, RAC2, DEPP1, STK38, EDN1, TNFSF9, PPL, TGM1, TFAP2C, SEMA3A, PLAUR, PRKCZ, XRCC4, CDKN2A, SWAP70, KRT13, TJP2, PLSCR4, ZDHHC7, IRF7, C1GALT1, FZD7, HTATIP2, ADORA2B, APOL6, IFIH1, PLAAT4, PANX1, CFB, TAPBP, EMP1, SRD5A1, PLK2, NAV2, CAST, ELK3, SP110, RGS20, PLP2, IFITM1, FBXO2, SULT1E1, IRF6, RAB32, ZNF185, ATP1B1, NRG1, NFAT5, PRRG1, RIGI, GSDME, PDZK1IP1, S100A6, CEL, TRIM21, ITGB8, ADAM19, CDCP1, APBB2, TMOD3, SKAP2, PTER, ADRB2, DGKA, PLAU, APOBEC3C, PHLDA3, LAMB3, FSTL3, JAG1, TRIP10, WFDC2, NAT1, GAD1, RARRES1, CXCL6, SEMA3C, SH3GLB1, EXT1, TRIM38, SPRR3, SVIL, MSN, PSMB10, JUP, YAP1, TBC1D2, TJP1, RAB38, WWTR1, PAM, LY6D, CSTB, ZFYVE26, FKBP9, TPM2, OSBPL1A, P2RY2, HMGA2, RHOF, TAX1BP3, CXCL2, KRT81, TMEM40, SLC2A1, CCN1, TGFBR2, JUNB, RBP1, CCNA1, PXN, GALNS, RRAD, IL13RA1, MX2, VEGFC, ADA, DSC3, EHD2, SH3TC2, PSMB8, IFI27, PLEK2, AREG, CAVIN2, PLEKHA1, CLK4, CRABP2, DMD, SERPINA1, LMNA, ITCH, OPN3, MBNL2, LOXL2, TRAF3IP2, GADD45A, IGF2BP2, SERPINB8, SERPINE1, ELF1, COL4A1, EHBP1L1, LDOC1, CLCA2, ANXA4, PSEN1, ICAM1, IFI44, TCN1, MATN2, GLCE, SKIL, S100A14, SH3BGRL, LTBP2, ABAT, FHL2, PSG3, GALNT2, LITAF, RAB27A, CD44, EPB41L4A, CLTB, ADCY7, INHBA, RAB25, GIPC1, AMOTL2, NID2, SFN, BLCAP, COL7A1, RAP2B, P3H2, AHNAK, ABCA12, TGFBI, LIF, SAMD9, FLRT2, WIPI1, PDLIM1, CFLAR, LAMA3, TAGLN, STK10, SYNPO, S100A7, SERPINB2, ALCAM, BDH2, MMP14, HERC6, EFS, ATXN1, GPC1, GJB5, ERBIN, ARPC2, BCL2L1, CALML3, GALNT6, KLK8, SLC16A1, TCF7L2, VTCN1, BTG3, IFIT2, CXCL1, PRRG4, ARF6, SFT2D2, SLC16A5, REL, TACSTD2, MICA, PYCARD, SMC6, UBE2L6, CEACAM1, NRBF2, MCOLN3, TGFB1, NPC2, EMP3, KCTD12, CDC42EP3, PMAIP1, SORT1, PARP12, SLC16A2, ZMAT3, CDH3, SPHK1, BAMBI, MAP3K9, ADGRG1, SLC7A5, SLC67A1, KLK6, PDLIM7, IGFBP6, TGFB2, CRIM1, OSBPL3, LEPROT, ITGB6, BMAL1, ZNF354A, KITLG, CDKN1A, IRF1, HBEGF, DSG3, TIGAR, B4GALT5, ISG20, CHML, TGFB1I1, TFPI2, MAP4K5, CTSB, HDAC9, FOXE1, GSN, PLD1, FLNA, IFI35, ME1, TTC9, OAS1, TNIP1, DCBLD2, EPB41L1, CYLD, RYR1, IGFBP7, TES, PPP4R1, DDIT4, ZNF165, DUSP1, RBMS2, JAK1, COTL1, PHF11, PTPRE, S100A11, MCAM, HRH1, ARHGEF18, OVOL2, DSG2, ACOT9, FLNB, GPR39, TGFA, HPSE, CAPG, MT2A, TLR2, THBS1, IL1B, VGLL1, CST6, TGM2, PARP4, MALL, PRKCI, HERC5, H2BC5, STOM, NID1, ABLIM3, DNAJB1, MYO5A, CDC50B, CCND2, NNT, SLC1A3, SLC9D1, IL4R, PI3, RAB31, ATF3, RRAS, EFEMP1, AKR1B10, TNFRSF21, KLF5, CD55, COL4A2, FTSJ1, PTGS2, LASP1, IGFBP4, CAVIN3, CDKN2B, ZNF532, NUAK1, BIRC3, SPARC, CES2, ATXN3, FZD6, PLCE1, SOX15, ST6GALNAC2, CYP24A1, DTX4, INPP1, FABP4, IFITM3, BMAL2, TIPARP, KRT4, FADS3, FLRT3, IVL, ABCC3, PITX1, LCN2, PALLD, THBD, GPR161, TCP11L1, RSU1, GPR87, TUBB6, LAMA5, FXYD5, EPHA2, NAB1, PSTPIP2, ULBP2, KRT19, PLAGL1, CLN5, MITF, FGD6, CELSR2, INPP5D, TSPAN6, OPTN, KRT7, PRNP, TINAGL1, JRKL, ISG15, ZNF750, N4BP1, AXL, PLAC8, SERPINB3, CAV1, KCNK1, KRT5, TPBG, TMBIM1, SEPTIN10, RBPMS, NEDD4

Column: 12864_2016_3260_MOESM5_ESM.xls-Table_S4_csv-Unnamed_4
Genes (389): KLF9, SCML1, HPGD, KLHL23, TMEM268, ADAMTS3, PLPP1, PMCH, WASF1, RARB, RSL1D1, DNASE1, WNT2, HBQ1, PRKCA, MPDZ, APOH, DUS1L, ZNF239, COLEC12, GABRB3, MID1IP1, ELOVL2, SLC3A1, GATA2, PLA1A, PDE3B, CRISP3, AKAP9, FAAH, ZBTB10, ASRGL1, CREB3L1, ALDH1A1, RGS4, HSPD1, PNPLA4, FFAR2, CALM3, KIF5C, SELENOP, DIP2C, B3GALNT1, SPDEF, SLC17A4, DFFB, NECAP1, ODC1, NAPA, PAX5, P2RX5, GUCY1A1, GNL3, IFT57, CDH7, BEX1, FBXL14, TDRD1, FBXL15, SPINK1, GLUD1, MTDH, RAP1GAP, CNNM1, PDSS1, ZBTB20, MB, ATP7B, DDT, ST13, ING3, SLC19A2, HGF, EML1, ATP8A1, PFKM, FAM234B, SCML2, SMYD3, LARP4, DACH1, LEF1, RNF41, GJB1, TMEM38B, CAB39L, GNG4, ACSL5, POLD2, PDE9A, TBX3, HNMT, REPIN1, BLMH, TMEM135, EPHX2, NEFH, WDR7, MCCC1, GHRHR, RCHY1, NUDT4, PGM3, FECH, LSM5, EIF1AX, GSTA4, GRSF1, SINHCAF, TIMM13, IDH1, GAMT, ELAPOR1, ACSL3, ZNF350, PAXIP1, AGTR1, MRPS35, ARIH2, ACADM, ACP3, E2F5, GTPBP6, SLC36A1, ZBTB16, NARS2, BBS4, RTN1, APOD, TMT1A, C11orf71, NLE1, TAF5, ZNF331, LBR, FOLH1, TMPO, SEMA4A, ALB, GDF11, ANKRD46, PLA2G2A, PDZRN3, TESC, KLC2, HSD17B6, DIRAS2, SUOX, ZFAND1, ARHGAP6, TRIM36, SRM, ECSIT, TTR, CTNND2, ABCC4, MAN1C1, TRRAP, CALML4, SEPHS1, RRAGD, GDAP1, SSX3, RERE, ING1, MDH2, PSMC2, SCAMP5, SMPDL3A, PYCR1, FGF13, MAGEH1, SAP30, HDHD5, MAZ, NPY, MEN1, FUBP1, ERG, ECPAS, NCAPD3, SLC44A4, KLK2, MSRB2, NFIB, NHLRC2, EXOSC2, PLA2G4C, GLUD2, MYRIP, SLC16A10, RFPL2, AMD1, MCCC2, ZNF573, HIPK2, CPD, NBEA, SETMAR, PRKAR2B, SCG3, SELENBP1, HOXC6, PARVB, METAP2, PARP1, FRY, NDUFA5, GALNT7, PTGFR, CADPS2, CCR10, DEGS1, FASN, NPDC1, ST7, TMEM70, GALNT11, PIR, LRIG1, KLK3, TM7SF2, AR, SDC2, OVGP1, TMEM97, SENP6, SORBS2, TGM4, STK39, MAP9, SCGB2A1, NFIX, PLA2G7, KIF1A, OLFM1, SLC7A2, ZFP37, SCGB1D2, USP13, CDO1, NCALD, MIA3, CLU, UGT2B15, TOP2B, SACM1L, RTN3, CHPT1, VPS13A, STEAP1, CLGN, PEBP1, MAPT, CYFIP2, SLC43A1, FKBP5, UGT2B4, HPN, ATP2B1, CAMKK2, PLCB1, ZNF614, TRIM27, TTLL12, LRP3, VIPR1, PDE8B, LIG3, PRKD1, WASF3, ACTR3B, FGL1, DUSP2, FKBP4, DDAH1, ARMC8, CST2, DCXR, AGPAT5, SERPINI1, HMGCS2, KHDRBS3, CAMK1, TCTA, ADRA2A, GREB1, CILK1, GCAT, SPON2, DNAJC12, NEK4, RPL31, PMVK, RAI2, LGI1, HMGB2, GGT1, CTDSPL, INSIG1, NAP1L2, NCOA1, RBM12, H2AZ2, SQLE, TRIM24, ECHDC2, KCTD3, GHR, ABCB6, BCOR, UAP1L1, MMUT, MYBPC1, GAL, SNAP91, RPIA, IMPA1, DNALI1, UNC13B, RGS3, MRPS14, ACAT1, PLA2G3, RAMP1, KCNK3, PCP4, ACACA, SCGN, WDR3, PITPNA, CLDN3, ABHD11, TPD52, F5, SCCPDH, ATP8A2, PCCB, GPD1L, NEDD4L, MPHOSPH9, CACNA1D, GUCY1B1, ZNF43, APIP, PPM1H, IQGAP2, NME4, PPM1E, SHLD2, CYP4F8, ADGRF5, LRRC31, OAZ3, CHKA, UGT2B28, ITM2A, ABHD10, CHGB, TMC5, KCNN2, SI, SCUBE2, CD320, INSM1, CD302, LIN7A, ANGEL2, ACSM3, SLC29A2, RGS5, TSPAN8, TLE3, SCMH1, BAIAP2L2, NAP1L1, PUS7, SUB1, SIRAL2, CRYM, TMEM168, SMARCA2, SLC39A6, STYK1, ASB9, PEX5, TSFM, B3GAT1, HOXB13

Column: 12864_2016_3260_MOESM4_ESM.xls-Table_S3-Table_S4_Differentially_expressed_genes_from_GSE16179
Genes (1320): NPY1R, TRIO, POLR3F, NEK7, PSG1, SLC9A8, RNASE4, NCOR1, IGFBP5, ATP8B1, SKIC8, PPM1A, BCKDHB, SLC16A5, H2BC21, CAPZA2, DYSF, ATP6V1A, CAP2, DCBLD2, NOC2L, IL1R2, STK4, ARRB1, SLC9D1, EMP1, PRP4K, CARF, LSS, DDX18, RBM19, SUZ12, MAT2B, SYNE1, SERINC3, CTNND1, CCT6B, SOCS2, GADD45B, S100A10, CNOT1, MYH14, DIDO1, HCLS1, CA2, RAD17, CISH, CAPNS1, PSPC1, PLCB1, COG5, LNPEP, SAV1, ABCA2, TBK1, MKRN1, DAAM1, IFI35, GK, SPATA20, ARNT, HERC4, POLR2J2, KIF13A, TRIM13, PNMA1, KIFC1, HR, WWC3, CXCL14, U2AF2, C1orf116, PIGL, DKK1, RAB27B, SERINC1, RNF146, ACTB, RCC1, MAP4K2, HSP90B1, LONRF1, DLD, KIAA1217, CKAP5, ARFGEF2, ALAD, PLEKHA6, GPBP1L1, SLC7A5, ODR4, PLXNA3, RIPOR1, HPCAL1, ITFG1, RPE, ENO1, MYH7B, TMED2, LETMD1, DENR, TMEM43, RNF14, GPR68, SKP2, CALD1, FGF4, SGPP1, NANOG, SYT1, LCMT2, VEGFB, GABARAPL2, PGF, SPG7, ZNF174, RAB5A, PNRC1, ELK4, RBM3, C1RL, BRF1, AP1S1, ADAM9, SPTLC1, PARVA, GNA13, FNTB, SEPTIN10, SHPRH, ABI2, OPTN, FTL, PRKAR1A, MACF1, MLF2, NEK2, ZBTB6, TRAPPC6A, PPP1R3D, SCNN1A, CALB1, MERTK, POLD4, MET, MAP9, CEP250, SMCHD1, JMJD1C, CEBPB, RFNG, AGPS, C1orf174, CRK, TPD52, FAM120A, IFNGR1, SLC24A1, IRS2, GPR137, FOXA1, MAX, APLP2, NPM1, PRPSAP1, RIDA, UBE2H, PSAP, FADS3, SMURF1, THSD4, ING4, AFG2B, AMZ2, CRIPT, KRIT1, ELP3, ATP8A2, ASF1A, CDK7, RHOBTB3, VAV2, PCNP, KLHL7, CHMP2B, TLK1, CHPT1, H6PD, STAT1, NRIP1, SLC25A36, CCDC91, TM9SF4, ERBB2, RNASET2, GRIN2D, TAF4, CLU, DPYD, RNF13, NR4A1, CDC42SE2, CD47, TRIB3, CSAD, SNX9, TRIM38, FAM3C, SLC37A4, TOP2A, RARRES1, CUL4A, CALM1, CPNE3, CUL4B, TMEM9B, ID2, CEP170, USP32, TAF12, SYCP2, SLC13A3, PAPOLG, SMARCC2, ACAD10, PRDX3, KCTD3, FBXO7, ABT1, ZNF613, CALCR, MAP3K7, TSPAN12, RBL2, PRKCSH, CLDN3, GSPT1, SEC63, ATP1A2, HS1BP3, SYF2, GULP1, NUP43, C1GALT1, ATRN, COBL, ABHD3, TRIM27, ZNF304, INPP4B, MED18, BCL2, ZFPL1, PCMTD2, ZMYM2, LEPROT, KRT4, RAB5B, BACH1, LIPT1, HIP1R, SERPINA3, CCNT2, CENPA, SPPL2B, PRKDC, POLM, SUPT7L, AVIL, MTUS1, VPS13B, EVL, CCDC92, SERPINE1, NDUFA5, VIM, STK16, NUMB, DPY19L4, NUCKS1, DDX52, MAT2A, DOCK6, WASHC3, RBBP6, ZBTB10, LSM14B, TMEM14B, SINHCAF, LZTFL1, VAMP3, WDR19, CASD1, LUC7L, SMPDL3A, RORC, BTG2, SLCO2B1, ZC3H7B, RPS27A, PCSK1N, UBL3, ERCC4, RAB11A, PAXIP1, RBM22, RASGRP1, PRKAG1, TRAPPC2L, KCTD15, CITED2, RELA, ADAMTS1, EXOC1, HIPK2, SNRK, VTI1B, TRIP6, CEP152, WARS1, AR, VAC14, CRTAP, TM9SF3, TMC6, STIP1, SSR1, TCF7L2, ZNF83, NUMA1, CC2D1A, GNAS, VAMP1, KBTBD2, POLR2J, PGR, ACVR2B, AMIGO2, DNASE2, RBM12B, H4C13, RAPGEF6, DVL3, APOBEC3F, INSIG2, ZNF264, CD44, SLC39A6, H2BC12, DCUN1D1, RAB1A, NFE2L1, STK3, DAZAP2, APBA3, HCFC1R1, H2AZ2, VAV3, KLF7, ANAPC1, MAP3K2, PICALM, EFNA5, ARID5B, ZNF212, GABRA5, SUOX, SLC7A8, RANBP10, TM4SF1, AKT2, RAB35, ARPC4, PTK2, SORBS2, SLC7A2, CST2, SPTBN1, DBN1, RIT1, NCAPD2, SETD5, DMAC2L, TBX2, TMEM106B, KBTBD11, MBIP, PILRB, MBTD1, TBX3, RAD50, MRPL4, RAB22A, RRAS2, OAS3, CCR6, APOLD1, GALNT12, GRB7, FEM1B, SEL1L, ZNF225, HIBADH, IFI6, MAP4K4, GNS, WWC1, MX2, PIK3CA, GOLGA8A, MED28, HERC1, KIF1B, CDC37, ITPKB, IDH1, UQCRC2, CYFIP2, YES1, ATP6V1F, INHBB, ALDH6A1, ANK3, STX17, FAF1, ANKMY1, VPS13A, BAX, PPP5C, MAGEA1, RBPMS, RB1CC1, NDE1, TSN, CIB2, CLIC3, CUL1, NRCAM, PML, ARF6, TCEA2, CACNG5, H2BC5, RECQL5, LTB4R, LAMB1, ANKRD12, VPS50, GTF2H5, RALBP1, NF1, COL6A2, CST1, PXN, PDLIM7, H2BC11, PPP1R10, LANCL1, WDR1, ATN1, PRPF39, SS18, DNAJB9, STS, CLEC2D, DCPH1, TRAK2, AKAP1, PDGFA, RAD52, NRXN3, DRG2, MEN1, SNAPC3, NTAN1, ATXN3, PDCD5, TXNIP, CEP135, DMPK, SLC25A40, NEDD4L, AOPEP, ANXA4, H3C8, EGLN2, SEPTIN11, ZNF350, MBTPS1, PIGN, BCAR3, GNAQ, KIDINS220, GMPR2, RHOA, STOM, TRA2A, ZFP64, HSPBAP1, CAV1, IFRD1, GFRA3, KLHDC2, RNF128, GFM1, FSTL1, WASHC5, ACP3, ADH5, VCPIP1, OR1A2, HEBP1, TBCE, H2BC9, BCL2L1, CCNB1IP1, RERE, NDUFB2, PRPS2, TPM1, SSBP1, CRYZL1, STARD13, H3C6, PABPN1, RANBP9, RAB11B, MTA1, NFYB, ANKRD10, CPOX, NDST1, IFITM3, DDHD2, DSG2, SLC3A2, WSB1, MGST3, MAPK1, RSBN1, DMXL1, EIF5A, ERG28, LGALS8, KLHDC3, SMAD7, FLOT1, PGM3, AFDN, EIF2B1, CNOT8, TMEM123, NIPBL, MGAT4B, RGS12, PSCA, RIOX2, KLHL20, ARHGDIA, HELZ, PTPN21, PLXNA2, IFT140, NET1, DSCAM, ANXA6, ZNF207, IRF1, RPS6KB1, PKP2, RBKS, ZNF277, ARMCX3, TCF7L1, FLOT2, CDKAL1, RINT1, SMARCA2, GATAD1, PHACTR4, ELF5, H2BC12L, TUBB6, TOM1L1, TPBG, SPTLC2, CEP192, SP100, RAC1, DDX17, SDHC, GDI2, ANP32E, ADAMTS13, TMEM267, ABAT, CCDC57, LTBR, PPP2R3A, GNB5, GATM, LSM14A, CFLAR, RCHY1, C6orf62, DCLRE1A, CD59, GART, ADGRG6, ARRB2, PHF10, PARP6, MARF1, ABCC2, H2AC17, TANK, SPATS2, CD46, PKP3, SSH3, DEPP1, AIRIM, ZNF76, ZNF706, NXT2, DELE1, GLB1L, KLK11, ID3, H2AC13, TCF12, TRIM29, QTRT2, IGF1R, SGK3, NPC1, TERF2, SDHB, TNIP1, ZMYM6, GATA3, PIAS2, ATP5F1A, PNN, TBCD, RHO, CEP68, VIPR2, ARG2, TEP1, AKAP10, PIGC, ZC3H14, YTHDF3, MAGEH1, SRPK2, MAPK10, SLC38A1, MATN3, TPK1, DDX6, PPP1R15A, BRD2, SLC7A11, DGUOK, MXD3, CD9, VEZF1, FOXK2, SH3BGRL, FRAS1, DHX35, FBXO9, TMPRSS3, MYLIP, COLEC12, BCOR, ANXA1, DZIP3, PRLR, ABI1, IGFBP3, MXRA5, PANK3, MAP2K5, SNTB2, NIPSNAP2, USP21, DEDD, PSEN1, KCNJ13, WHRN, TRIM23, CFAP68, DHX15, LDLR, SLC20A2, PRKCI, H3C10, SMYD2, RHBDL1, EXOC4, EPHX1, ZNF292, RBM14, DNAJB6, WASHC4, TUBB1, TRH, LAPTM4B, GALC, CACNG4, ATF7IP, IRS1, FUT9, NUSAP1, NDST4, TNPO2, SHANK2, OLFM1, SLC19A2, TSC22D3, CEACAM6, DTX3, CACNB2, CACNA1D, GNL3L, ATP2A3, ST7, NSUN7, RAPGEFL1, RHEB, SAR1B, HMGN4, PSD3, GIT2, ABHD2, CD55, TRIM3, SPHK2, DOK1, UST, NANS, GSTM3, BTD, RIOK3, ERBIN, EPHA4, YWHAE, HEXIM1, SHMT1, TBL1XR1, DDIT3, EIF2S3, PIP, SCIN, CA12, PCBP1, PALS1, OSBPL9, DIP2A, LFNG, TOR1AIP1, DNAJC12, GOSR2, LAMP3, ROCK2, TEX14, MOCS3, MATR3, SOX4, OXR1, NLGN4X, ACSM3, ARHGEF17, CTR9, ZDHHC4, CARS1, CDC25C, RPL15, USP53, RRAGB, CAB39, MOAP1, MTMR3, SPAG4, EIF2AK1, COL5A2, PABPC4, CRIP1, RGS11, RASA1, PATZ1, DYRK1B, ZNF638, P2RX4, LSM8, CRIM1, ARID1A, GABRQ, ATP8B2, NNT, SNAP23, SYNE2, TBC1D8, PRR14, ANAPC5, ZNF140, CHMP1B, SMAD4, CCNG1, CRYZ, TFAP2C, FUZ, DUS4L, COL4A5, USP34, GOLGA8B, ARFRP1, WDR48, VPS41, KLK12, ZHX2, TCHH, PAPOLA, RBBP4, NPAS3, PERP, MEGF9, GATD3, CYP7A1, ASAH1, SLC2A10, MR1, ACTN4, ICA1, APH1A, PHF2, CNNM4, ABCD4, IKBKB, RASA3, PLS3, PALLD, UBR2, WIPI1, LRRFIP1, SEH1L, ANXA9, SMG1, ZNF652, ACADM, KRT16, DSC1, ENO2, TUG1, ABHD11, PHACTR1, ZFYVE21, IGSF3, DCTN4, TSPAN1, AASS, CCNL1, ELF3, CDC27, PKD2, ARIH1, ZFYVE26, TAOK3, GREB1, TMEM14A, RIPK4, TMC5, STAU1, PATJ, ACSL1, DDX11, MYO6, NPEPPS, PGK1, NME7, CENPE, HIP1, CSPP1, MYBBP1A, CCDC28A, PSMD12, ABCF2, SLC35B1, RPL31, LRRC23, SUPT4H1, CDKN1B, PPP1R12A, CASP2, OXA1L, GRAMD1C, ITSN1, TAF11, HMMR, FLII, RHOB, CSTA, PRKRA, NR1D2, RBM25, PPP1R3C, MB, FOXJ1, LARP1, SAFB2, ILF3, NEDD9, HP1BP3, TAOK1, CYP2E1, SENP3, CDK2, AGXT, BNIP2, HAPSTR1, POLI, CYB5R2, FBXO21, EFNB3, GSTM4, CDC42EP3, NFAT5, FEZ1, LCN2, NRP1, HRH1, ARID4A, GPC5, HACD3, C1S, PTBP1, UCP2, DHRS7, AFF4, ITPR2, NOL3, SOCS3, SEPTIN6, IL17RC, RALGPS2, SMAD2, ITCH, SIAH2, PPP2CB, ZNF415, GMCL1, RBM6, RAB6A, P4HB, RAP2B, CDKN3, HBP1, TAF9B, ZBTB11, DARS1, RETSAT, CNOT3, PARD6B, ZBTB38, DAPK3, STAT3, SMURF2, SLC66A3, ZNF146, VDAC1, FBXW2, MORC3, ARHGEF10, FASTKD2, NUDT13, ZMYM5, SS18L1, ALDH3B2, ZNF24, AIP, KMT5A, STK38, NR2F2, TMEM50A, TIA1, CLPTM1, MAGOH, CYB5R3, SLC6A14, SP1, TCEA1, TCEAL1, TBC1D9, ZNF750, ZNF44, ARHGEF7, PDLIM4, PTPN12, RNF138, SH3GLB2, TNFRSF25, RCOR1, TMCC1, PTP4A1, NDRG1, SLC13A2, VPS13D, IRF6, WBP11, NR3C1, VPS8, GLS, STX3, MEST, SEMA6A, SDCBP, ITGB1, GTF3C3, PEX1, BUB1, PCBP2, PKN2, GDF15, PCBD1, ADIPOR1, VPS35, TEX10, SNX1, H2AC6, ATP6V1C1, PPP2R5C, MYO9B, DHX40, ASCC1, SH3YL1, SF3A1, SERPINB3, SLC35D2, TMCO6, CAPN9, AMOTL2, CTNNA1, HEMK1, GSN, DNAJB12, CNN3, MCFD2, CSNK1A1, UBE2C, DSP, NCDN, TTLL3, SLC2A4RG, DNAJA2, CSTB, STX16, STAT5B, TMT1A, BLZF1, SNW1, SAP30L, CDK6, CHD2, CBX5, ATRX, CALCOCO1, NOTCH2, ATF1, ARL6IP1, FMNL2, COMP, CLCF1, MAP4K3, PIK3C3, INPP4A, UAP1L1, ROCK1, PTPRO, ABCC5, KIF20A, ELF1, PPP1R11, GCA, SSH1, KIFAP3, ZNF10, ZNF227, EHF, PMAIP1, CEP55, WWP2, USP48, RAB31, B3GALNT1, FXYD3, ASCL2, DICER1, RUFY2, PTPRS, CGGBP1, WDR59, YAP1, CYP4B1, ALCAM, SATB1, AP4S1, ADPGK, NMD3, TOP3B, KIF23, ZNF331, SYNPO2L, CLASP2, RAC2, MPDU1, PRKCD, SWAP70, PKP4, ARHGAP5, PTPN14, CLPX, CDH1, PLK1, HEY2, MED6, MTMR4, FNTA, B3GNT2, BET1, TNFRSF12A, CCDC93, LDAH, TNFSF15, PCK2, PTPRG, H3-3B, EIF4E2, TRIM8, BECN1, ZNF282, DBF4B, TM9SF1, GAPDH, GPR39, ZNF394, BMPR2, AIF1, AP1G2, GPD1L, TROAP, SLC38A2, TP53, PYCARD, ESPL1, SELENOT, PLSCR3, EPB41L4A, PLXNB1, WEE1, CAMK2D, FOSL2, GLUD1, MAP3K13, ATP6V0A4, MAGEC2, DRC8, ZFP36L2, CIRBP, SOX15, APC, CUL3, FZD8, WASL, SYPL1, FLNA, CANX, AHNAK, GINS4, ANXA3, KYNU, CD164, DST, FBXL18, MYC, ATF2, STC2, ADNP, RFX1, MSX2, REPS1, YIPF5, NCOA3, RNF130, GSTT1, FOLR1, FAHD2A, PGRMC1, CAPN7, STMN3, TUBD1, RAB5C, UBE2G1, EIF4B, TNKS2, CLDND1, HIVEP3, SAFB, ERBB3, GABARAPL1, CDK5, LMAN1, KLF6, EPOR, PPP1CB, SCD, MLLT10, ZNF12, TENT2, SNX2, RNF44, AKAP9, PSD4, ID4, IL9R, MCCC2, LUC7L2, NDRG3, MYO1B, BTC, TACSTD2, TRAK1, CYRIB, NFKB2, UBE2D1, CD24, ARHGAP12, BTG1, YPEL1, POT1, ARFGEF1, RPAIN, ZBTB20, TJP2, CLIC4, EXOC5, GSTK1, JUND, ZYX, RAB3GAP1, SENP7, MAD2L1, TMEM165, PYGM, SEMA3C, TPP1, MARCHF7, ALPK1, DEPDC1, KIAA0040, SF3B1, PLCE1, MAN1A1, COBLL1, SLC2A11, GRN, ZNF395, TOB1, PBXIP1, TKFC, DMTF1, ARMCX1, UBE2G2, IL1R1, PRRG4, APPBP2, COX11, ASPM, PTER, ISOC1, THBS1, GPNMB, NSMAF, STON1, ECHDC3, CPVL, CDC50B, GFRA1, DHRS2, PKIA, DCLRE1C, SPATA2, HIRA, C6orf120, NIT1, IFT122, YWHAZ, ERO1B, VAMP2, GLUD2, GTF2I, RXRB, HSPB8, H4C8, ACLY, CHD9, CILK1, ZNF175, MAP3K14, JAK1, ZNF224, SAE1, EMSY, BASP1, RMND5A, SIAH1, CBLL1, MAP1LC3B, CCNG2
